Paper: PMC4163410
Gene lists read by software from the paper's tables and supplementary files (Rummagene). Names were converted to human gene symbols, whatever the organism studied; row order is not kept.

Column: 296349.f1.docx-0-Gene_symbol
Caption: OMIM descriptions of the top 10 disease genes that were detected by RWR on eleven integrated networks, seed genes for RWR algorithms were excluded
Genes (36): ABL1, APP, ARHGDIA, ASF1A, ASF1B, CCDC90B, CDK2, CTNNB1, DTNBP1, ELAVL1, ERBB2, EXO1, FASLG, GRB2, HNF4A, HRAS, IMMT, MAX, MLH1, MYC, PTPN6, RAD50, RB1, SDHA, SHC1, SMARCA4, TAF1, TNIK, UBC, VAV3, VIM, XRCC6, YWHAB, YWHAE, YWHAZ, ZHX1
